Paper: PMC9537225
Gene lists read by software from the paper's tables and supplementary files (Rummagene). Names were converted to human gene symbols, whatever the organism studied; row order is not kept.

Column: 43032_2022_Article_981.nxml--Overlapped
Caption: protein coding transcripts for further analysis by qRT-PCR in eighty-one paired leiomyoma specimens (Table **1**)  The background information of the thirteen SE-lncRNAs with their associated transcripts validated in this studyGene symbolCBX4HOXA11PRLCD58FOSL2COMTD1
Genes (7): CCN2, EGFLAM, NEURL1, SOCS2, SPARC, SPTBN1, TM4SF1

Column: 43032_2022_Article_981.nxml--Proximal
Genes (6): CBX4, CD58, COMTD1, FOSL2, HOXA11, PRL
